Gene lists read by software from the paper's tables and supplementary files (Rummagene). Names were converted to human gene symbols, whatever the organism studied; row order is not kept.

Genes (8): BMAL1 CRY2 DBP GAPDH NRIP1 PER1 PER2 PER3
Column: 1577.nxml--Gene
Caption: activity (REVERBα, RIP140, and PGC1α) by quantitative TaqMan real-time PCR, as described previously (21) (**Table 1**)  TaqMan PCR primer probe setsPER1PER2PER3CRY2DBPBMAL1REVERBαRIP140PGC1αGAPDH

Paper: PMC3292333
